Source: Rummagene, which extracts columns of genes from supplementary tables. Genes are given as human symbols even where the study used another organism, and not in the table's order.

Genes (6): MMP11, ST7, CD82, DENND2B, CRYBG1, SDCBP
Column: main.nxml-Table_1-Subtype

Paper: PMC12863048
